Source: Rummagene, which extracts columns of genes from supplementary tables. Genes are given as human symbols even where the study used another organism, and not in the table's order.

Genes (8): HPRT1, SLC1A5, SLC3A2, SLC43A1, SLC43A2, SLC6A17, SLC7A5, SLC7A8
Column: LSA-2022-01663_TableS1.docx-0-Primers_used_for_sub_cloning_SLC43A2_into_pBABE_vector

Paper: PMC9463494
